Paper: PMC12888000
Source: Rummagene, which extracts columns of genes from supplementary tables. Genes are given as human symbols even where the study used another organism, and not in the table's order.

Column: pr5c00653_si_001.pdf-2-Unnamed_0
Genes (12): AHNAK CD74 ALB APOE A2M ANXA1 APOA1 CD44 ANPEP CD14 APCS C3

Column: pr5c00653_si_001.pdf-3-CEACAM1
Genes (12): FGA FGG CP CLU F3 CFH FGB FN1 CRYAB GREM1 GBP2 EGFR

Column: pr5c00653_si_001.pdf-5-HLA-DQA1
Genes (7): IFITM3 IFIT1B LTF HPX KLK3 IL6 ITLN1

Column: pr5c00653_si_001.pdf-6-LYZ
Genes (5): PRTN3 MFAP4 MPO PSMB8 PLG

Column: pr5c00653_si_001.pdf-8-S100A9
Genes (7): TF THBS1 SAA1 SMAD4 SERPINA1 TAP1 SERPINA3

Column: pr5c00653_si_001.pdf-12-Unnamed_0
Genes (6): IL6R SERPINA3 GREM1 FN1 A2M SAA1

Column: pr5c00653_si_001.pdf-14-PRTN3
Genes (15): ABCB1 PLD4 CLCA1 ALOX15 RIPK3 ST3GAL6 GSN ADIPOQ RBP1 PLSCR1 NQO1 PGLYRP1 RAC2 ANXA1 RETNLB

Column: pr5c00653_si_001.pdf-18-Unnamed_1
Genes (38): HSD11B1 PLG THBS1 HPX SERPING1 CA1 CFH SERPINA1 S100A8 F3 CFI FN1 FGA APOH C3 SMAD4 CTTN SAA1 FUT2 MPO SPARC BCAS1 HMGCS2 DMBT1 CLU KNG1 IFITM3 ABCB1 S100A9 CD14 GCNT3 SERPINA3 F2 APCS LTF CFB APOA1 TF

Column: pr5c00653_si_001.pdf-19-CEACAM1
Genes (50): PKP3 ABHD6 COL4A1 AHNAK VAV1 ANXA1 G3BP1 MGLL ALCAM PDCD4 XDH APOE FLNA GLRX5 EGFR RRM1 ENTPD1 EPS8 PRDX6 ITGA9 RIPK3 NOS1 MAVS ASNS PSMB5 ARRB1 CD177 DPEP1 CD44 POR IMPDH2 ADIPOQ CSK ISG15 ECM1 FKBP8 AKAP12 SELENBP1 TYMS LANCL1 PGLYRP1 NQO1 EIF4B GBA1 LYZ TUBA1A GSTK1 ACTB ALB GC

Column: pr5c00653_si_001.pdf-20-MYLK
Genes (37): TAPBP HLA-A FCGBP RRAS SYCN FKBP4 CDA ALOX15 CD74 MYL9 PTPN6 MANF PNLIP HSP90B1 MUC2 TAP1 RETNLB GBP6 PLA2G4C MZB1 GBP2 POSTN PTPRC FASN PON3 CLCA1 COTL1 GSN HLA-DQB1 CORO1A EPX FDPS PSMB8 UBA7 PSMB9 CA3 HLA-DQA1

Column: pr5c00653_si_001.pdf-21-Unnamed_1
Genes (8): BTK VTN THBS1 SAA1 APCS ANPEP FN1 CFH

Column: pr5c00653_si_001.pdf-22-Unnamed_0
Genes (16): ITIH4 FGB AMBP PLG ITIH3 HP A2M FGG FN1 FTL IL1RN APCS FGA ITIH2 HNRNPK CP
